Paper: PMC476733
Gene lists read by software from the paper's tables and supplementary files (Rummagene). Names were converted to human gene symbols, whatever the organism studied; row order is not kept.

Column: 1471-2105-5-81-S2.xls-Sheet1-Unnamed_1
Caption: expression patterns are significantly (p < 0.05) correlated with patient survival (Table 4 [see **Additional file 2**)  Additional File 2Selected survival-related genes using univariate Cox proportional hazard regression model and PCA  Click here for file
Genes (33): TPM2, RRM1, PLD3, GAPDH, H2AZ1, HOXA4, RHOC, FCGRT, SLC7A6, PGK1, NKX2-1, NCBP1, BMP2, BZW1, RTCA, H1-10, BBC3, RGS7, NME2, CTRB1, TUBA4A, NDUFA9, RALA, GPI, BCAM, CTSH, PLOD2, CCR7, TPSB2, LTBR, UBTF, TMED10, CDS1

Column: 1471-2105-5-81-S1.xls-Sheet1-Unnamed_1
Caption: classifications from the two gene shaving analysis methods are listed in Table 3 [see **Additional file 1**]  Additional File 1Selected marker genes to separate AD from NL samples using GSRF and GSFLD  Click here for file
Genes (12): LMO2, TGFBR2, EDNRB, COX7A1, SCGB1A1, SPARCL1, MYH11, STOM, EMP2, IL6, CFD, ADH1C
